Paper: PMC11184612
Gene lists read by software from the paper's tables and supplementary files (Rummagene). Names were converted to human gene symbols, whatever the organism studied; row order is not kept.

Column: pt4c00067.nxml-Table_1-Specific_target
Genes (29): ACKR3, BTK, CCL2, CCR1, CCR2, CCR5, CCR7, CCR9, CD19, CD80, CX3CL1, CXCL10, CXCL12, CXCL13, CXCL16, CXCR3, CXCR4, GRK2, IL10, IL15, IL17A, IL18, IL1B, IL6R, IRAK4, MAP2K7, MMP9, TLR4, TNF

Column: pt4c00067.nxml-Table_3-Expression_of_interleukins_cytokines
Genes (7): IL10, IL13, IL15, IL17A, IL18, IL4, IL9
